Paper: PMC8058065 (part 2 of 2)
Source: Rummagene, which extracts columns of genes from supplementary tables. Genes are given as human symbols even where the study used another organism, and not in the table's order.

Column: 41467_2021_22544_MOESM9_ESM.xlsx-cHiC_actProm_geneList-A4GALT
Caption: or using the nearest protein-coding gene overlapping a ChromHMM-defined active promoter state (Supplementary Data **6**)  Supplementary Data 6
Genes (1784): AATF, ABCC1, ABCC4, ABCD3, ABHD17C, ABHD2, ABHD4, ABHD6, ABT1, ACO1, ACOX2, ACP4, ACP6, ACSL1, ACSL3, ACSL5, ACSS3, ACYP1, ADAM10, ADAM12, ADAM19, ADAM22, ADAM32, ADAMTS15, ADAMTS7, ADCK1, ADGRA3, ADGRB3, ADGRE5, ADGRF3, ADGRL2, ADM, ADO, ADRA1D, ADRA2C, AFDN, AFF1, AFTPH, AGAP1, AGAP2, AGBL3, AGMO, AGR3, AGTPBP1, AHR, AIFM3, AJUBA, AK5, AKAIN1, AKAP7, AKR1D1, ALCAM, ALDH1A1, ALDH1A3, ALKAL1, ALKAL2, ALKBH2, ALPK3, ALS2, AMD1, AMIGO2, AMN1, AMOT, AMZ1, ANAPC13, ANAPC5, ANK1, ANKIB1, ANKK1, ANKRD22, ANKRD46, ANO4, ANO6, ANOS1, ANXA1, ANXA3, AOPEP, AP1AR, AP1S3, AP2B1, AP4E1, APCDD1, API5, APMAP, APOBEC4, APOH, AQP4, AQP5, AQP6, AREG, ARF6, ARG2, ARHGAP18, ARHGAP21, ARHGAP23, ARHGAP25, ARHGAP40, ARHGAP5, ARHGAP6, ARHGDIB, ARHGEF16, ARID2, ARL4A, ARL4C, ARL6IP5, ARMH1, ARMH3, ARMH4, ARMS2, ARPC2, ARRDC3, ARRDC4, ARSB, ARSJ, ARVCF, ASAP1, ASB1, ASB4, ASB9, ASCC3, ASCL2, ASIC1, ASPM, ASPSCR1, ASZ1, ATAD1, ATF7IP, ATL2, ATOH8, ATP13A3, ATP1A1, ATP1B1, ATP23, ATP2A2, ATP2B1, ATP5PO, ATP6V1E1, ATP7A, ATP9A, ATPSCKMT, ATRAID, ATXN1, ATXN7L1, ATXN7L3B, AUTS2, AVL9, AXIN2, B3GALT2, B3GNT2, B4GALT4, B4GALT5, BACH2, BAMBI, BANP, BARHL2, BARX2, BBS10, BBS2, BBX, BCAR3, BCAS3, BCHE, BCL11A, BCL11B, BCL6B, BCOR, BEAN1, BICC1, BIN1, BIRC2, BLOC1S4, BMERB1, BMP2, BMP2K, BMP4, BMP7, BMPER, BOD1L1, BOD1L2, BRSK1, BTBD3, BTC, BTG1, BTG3, BTN1A1, BTN2A1, BUD13, BZW1, C11orf58, C16orf95, C1GALT1C1, C1orf87, C2CD4B, C2orf92, C5, C5orf15, C6orf141, C9, C9orf43, CAB39L, CABLES1, CABYR, CACHD1, CACNA2D1, CACNA2D3, CACNG2, CACUL1, CADM1, CADPS, CALB2, CALCA, CALM1, CALM2, CALN1, CAMK2G, CAMTA1, CAND2, CAPN14, CAPN6, CAPS2, CAPZB, CARTPT, CASK, CASP7, CASS4, CBLB, CBR1, CBX2, CBX4, CBX7, CBX8, CCDC134, CCDC146, CCDC149, CCDC167, CCDC17, CCDC170, CCDC180, CCDC28A, CCDC34, CCDC68, CCDC71L, CCDC89, CCL24, CCN1, CCN2, CCND1, CCNJL, CCNP, CCSER1, CCSER2, CCZ1B, CD200R1, CD46, CD47, CD59, CD5L, CD9, CDADC1, CDC25A, CDC42BPG, CDC42EP3, CDC50B, CDC7, CDCA7, CDH11, CDH13, CDH26, CDIN1, CDK15, CDK19, CDK5RAP3, CDKAL1, CDKL3, CDKN2AIP, CDKN2B, CDKN3, CDR2, CDS2, CDX2, CEACAM8, CEBPB, CEMIP, CENPE, CENPO, CEP112, CEP162, CEP20, CEP250, CEP290, CEP43, CEP72, CFAP20DC, CFAP57, CFAP58, CFAP61, CFAP70, CFTR, CGREF1, CHAC2, CHAF1B, CHD6, CHIC2, CHMP2B, CHMP6, CHN1, CHORDC1, CHPT1, CHRM3, CHST15, CHSY1, CILK1, CIMIP1, CIMIP2C, CITED1, CITED4, CKAP2L, CLCN5, CLDN10, CLDN16, CLDN23, CLDN25, CLDN4, CLIC4, CLIC6, CLMB, CLP1, CMC1, CMPK2, CMSS1, CMTM7, CMTM8, CNIH3, CNOT6L, CNTN4, CNTN5, CNTRL, COBL, COBLL1, COG1, COL18A1, COL6A1, COLEC12, COLGALT2, COMMD2, COMMD7, CORO1C, COX7C, COXFA4, CPA6, CPVL, CREBBP, CRKL, CROT, CRPPA, CRTAC1, CRY2, CRYBG3, CRYM, CSGALNACT1, CSGALNACT2, CSMD2, CSMD3, CST3, CTDSP2, CTSV, CTTNBP2, CTU1, CUBN, CUEDC1, CXCL1, CXCL14, CXCL2, CXCL3, CXCL9, CXXC5, CYGB, CYP1B1, CYP4X1, CYTH1, CYTH2, CYTH4, DAAM1, DACH1, DACH2, DACT2, DAD1, DBP, DCLRE1A, DCPS, DCTD, DDX18, DDX60, DEK, DENND1A, DENND3, DEPDC1B, DGKE, DHX35, DIAPH3, DIPK2A, DIRAS2, DISP1, DKK1, DLG2, DLGAP1, DLX1, DLX6, DMRT2, DNAAF11, DNAH12, DNAH6, DNAH7, DNPEP, DOCK1, DOCK3, DOK5, DORIP1, DPEP1, DPH6, DPP4, DPPA2, DPY19L1, DRAM1, DRC1, DRD1, DRD2, DSCAML1, DTX3, DUSP22, DUSP23, DUSP26, DUSP5, DUSP6, DZIP1, E2F7, E2F8, EBF2, EDAR, EDEM1, EEIG1, EFHC2, EFNB2, EGLN3, EHD3, EHD4, EIF4H, EIPR1, ELAVL2, ELFN2, ELMO1, ELP1, EMC2, EMILIN1, EML1, EML6, EMP1, EMX2, ENDOU, ENO4, ENPP3, ENTPD6, EPB41L2, EPG5, EPGN, EPHA3, EPHA5, EPHA6, EPHX4, EPM2A, EPS15, ERCC6L2, EREG, ERF, ERG, ERGIC2, ERGIC3, ERRFI1, ESX1, ETS2, ETV6, EVI5, EVX1, EXOC1, EXOC3, EXOC4, EYA1, F2R, FABP6, FAM110B, FAM168B, FAM171B, FAM174B, FAM177B, FAM184A, FAM217B, FAM3C, FAM43A, FANCL, FARP1, FASLG, FAT1, FBLN1, FBXO3, FBXO33, FBXO47, FBXW7, FCGR2A, FCRL5, FDPS, FGD2, FGD3, FGF19, FGF9, FGFBP1, FGFBP3, FGFRL1, FGGY, FGL2, FHIP2A, FHL2, FHL3, FIGN, FIS1, FJX1, FLRT3, FLT1, FLT3, FMNL2, FMNL3, FNDC3B, FNDC5, FOSL2, FOXA2, FOXB1, FOXB2, FOXC2, FOXD1, FOXD2, FOXF1, FOXF2, FOXL1, FOXN2, FOXN3, FOXO1, FOXQ1, FOXR1, FRA10AC1, FRAS1, FREM2, FRMD5, FSD1L, FSTL4, FUBP3, FXN, FXYD2, FXYD6, FZD7, FZD8, GADD45B, GADL1, GALNT10, GALNT13, GALNT5, GALNT6, GAPVD1, GAREM1, GASK1B, GATA3, GATA5, GATA6, GATB, GBE1, GCA, GCOM1, GDF10, GDF5, GDNF, GDPD5, GFI1, GFOD1, GIMAP4, GIMAP7, GIMAP8, GIN1, GJA5, GJA8, GJB5, GK, GLCCI1, GLCE, GLDC, GLIPR1L1, GLIS1, GLO1, GLRA2, GLRX3, GLS, GLUD2, GMNN, GNA12, GNB4, GNG12, GNG7, GOLGA7B, GOLIM4, GOPC, GOT2, GPATCH2L, GPBP1, GPC1, GPC4, GPC5, GPCPD1, GPD2, GPKOW, GPR156, GPR179, GPR6, GPR84, GPSM2, GREB1L, GRHL3, GRIK4, GRIN2B, GRIN2C, GRK3, GRK5, GRM7, GRM8, GRWD1, GSK3B, GSN, GSTK1, GSX1, GTF3C2, GTF3C3, GTF3C6, GTPBP2, GTPBP8, GUCA2A, GULP1, H1-5, H2BC12, H2BC17, H3C10, H4C12, HAAO, HAS2, HAS3, HAUS5, HAUS6, HAVCR1, HCCS, HDAC4, HEATR5A, HES1, HEXB, HEXIM2, HHEX, HIBCH, HIF1A, HIP1, HIVEP3, HLCS, HM13, HMGCLL1, HMGN4, HMX1, HMX3, HNF1A, HNF1B, HNRNPA2B1, HNRNPA3, HOOK1, HOXA10, HOXB1, HOXB2, HOXB3, HOXB5, HOXB8, HOXB9, HOXC10, HOXC11, HOXC12, HOXC13, HOXC4, HOXC8, HOXC9, HPDL, HPS3, HRH2, HS3ST1, HS3ST5, HS6ST1, HSF2, HSPA12A, HSPA14, HSPA6, HSPA9, HSPG2, HTATIP2, HTR1B, HTRA4, IBTK, ICE2, ICMT, ID2, ID4, IDI1, IFI44, IFNAR2, IFRD1, IFT54, IGFBP3, IGFBP4, IGFL4, IL1A, IL1B, IL1RAP, IL1RAPL1, IL22RA1, IL33, IL38, IL4R, INPP4A, INPP4B, INPP5K, INSIG1, INSIG2, INSM1, INTS6, IPMK, IPO8, IQCE, IRAK2, IRF2, IRF2BP2, IRS1, IRS2, IRX5, ISM1, ISX, ITGA6, ITPRID2, ITSN1, IYD, JAG1, JARID2, JRKL, JUN, KANSL1L, KAZALD1, KAZN, KBTBD3, KCNE4, KCNF1, KCNG1, KCNH2, KCNJ6, KCNK10, KCNK9, KCNMA1, KCNMB4, KCNQ3, KCNV1, KCTD1, KCTD12, KDELR1, KDM1A, KDM3A, KDM6A, KDM7A, KHK, KIF26B, KIF2C, KIRREL1, KITLG, KIZ, KLF4, KLF5, KLF6, KLF7, KLHDC7A, KLHL42, KLHL8, KLK10, KLK14, KLK15, KLK5, KLK6, KLK7, KPNA1, KRABD4, KRR1, KRT15, KRT18, KRT31, KRT32, KRT33A, KRT34, KRT35, KRT36, KRT37, KRT38, KRT80, KRT9, KSR1, KYAT1, LACC1, LAMA4, LAMB1, LAMC1, LARP6, LBX1, LCA5, LCOR, LDLRAD3, LECT2, LETMD1, LEUTX, LGALSL, LGI2, LHPP, LHX1, LIG1, LIPT2, LMCD1, LMNTD1, LMTK3, LMX1A, LMX1B, LPCAT2, LPIN2, LRAT, LRATD1, LRATD2, LRP1, LRP1B, LRP2BP, LRP4, LRP6, LRRC1, LRRC17, LRRC4, LRRC49, LRRIQ3, LRRTM1, LSG1, LSM8, LURAP1L, LYL1, LYN, LYNX1, LYPD6B, MACROD2, MACROH2A1, MAGEA4, MAGI3, MALRD1, MAML3, MAN1A1, MANEA, MANF, MAOA, MAP1B, MAP3K1, MAP3K5, MAP3K7CL, MAP3K8, MAP4K2, MAP4K3, MAP7, MAPK8IP1, MAPKBP1, MAPRE2, MARCHF10, MARCKS, MARF1, MAST4, MAT1A, MATCAP2, MATR3, MAX, MB, MBNL2, MCCC2, MCF2L, ME3, MED13, MED13L, MEGF6, MEI1, MEIG1, MEIS2, MELK, MEOX1, MEP1A, METAP1D, MFNG, MFSD1, MGAT5, MGME1, MGST2, MIA2, MICAL3, MICU2, MID1, MID1IP1, MIMS2, MIOS, MIPEP, MIS18BP1, MKKS, MKLN1, MKRN2, MLH3, MLLT3, MLPH, MLXIPL, MMADHC, MMP14, MMP7, MMRN1, MMUT, MORC4, MOSPD2, MPDZ, MPZL2, MRFAP1L1, MRPL19, MRPL22, MRPL36, MRPL44, MRPL50, MRPS14, MRPS18A, MRPS23, MRPS27, MRPS30, MRPS6, MRTFA, MRTFB, MSI2, MSRA, MSRB2, MSX2, MTAP, MTCH1, MTCL1, MTHFD1L, MTHFD2L, MTHFSD, MTX2, MX1, MX2, MYB, MYBL1, MYC, MYCN, MYEF2, MYL12B, MYLIP, MYO10, MYOF, MYRFL, MYSM1, MYZAP, NAA30, NAALADL2, NACA2, NAP1L1, NAPG, NAT16, NAV3, NAXE, NBAS, NCALD, NCAM1, NCK2, NCKAP5L, NCOA3, NCOR2, NDST1, NDUFB1, NDUFB4, NEBL, NECTIN1, NECTIN3, NEDD4, NEFL, NEK2, NEK7, NEK9, NEMF, NEURL3, NFAT5, NFATC2, NFE2L3, NFIL3, NHEJ1, NHLH1, NHLRC3, NIPA2, NKD1, NKD2, NMD3, NMNAT2, NOVA1, NPAS2, NPNT, NPTX2, NPY4R, NR2C2, NR2F1, NR3C1, NR4A2, NR5A2, NR6A1, NRCAM, NRF1, NRIP1, NRP1, NRSN2, NT5DC3, NTMT1, NTN4, NTPCR, NTRK2, NUAK2, NUDT12, NUFIP1, NUP62CL, NXN, NXPH2, NXPH3, OAS1, OAT, OGFR, ONECUT1, OR2AE1, OR2T11, OR6J1, OSBPL10, OSBPL1A, OSBPL3, OSR1, OTOF, OTUB2, OTUD1, OTULINL, OTX1, OXA1L, OXTR, P2RY1, PABPC1, PADI2, PAK5, PALD1, PALM2AKAP2, PAN3, PAPSS2, PARD6B, PARM1, PARN, PARP11, PARP14, PARPBP, PATJ, PATL1, PAX9, PCBP1, PCBP3, PCDH19, PCDHA10, PCDHA12, PCDHA4, PCDHA5, PCDHAC1, PCDHAC2, PCMTD1, PCMTD2, PCNX2, PCP4, PCSK5, PCTP, PDCD6IP, PDE4B, PDE8A, PDGFC, PDGFD, PDIK1L, PDK1, PDK3, PDSS1, PDZD8, PDZRN3, PELI1, PELI2, PFDN1, PGAM2, PGAP1, PHC2, PHF19, PHF3, PHKA1, PHLDA1, PHOSPHO1, PHYHIPL, PIAS1, PIBF1, PICK1, PIGC, PIGN, PIK3C3, PIK3R1, PIK3R3, PIM1, PIP4K2A, PIR, PITPNA, PITRM1, PITX1, PIWIL1, PKM, PKN2, PLA2G4C, PLAAT4, PLAU, PLB1, PLCH1, PLCXD3, PLEKHA1, PLEKHA2, PLEKHB2, PLEKHG1, PLEKHG3, PLEKHG6, PLEKHS1, PLK2, PLOD2, PLOD3, PLSCR1, PMAIP1, PNKD, PNMA8A, PNMA8B, PNOC, POC1A, POFUT2, POFUT3, POLE4, POLG, POLL, POMGNT2, POPDC3, POU2F1, POU2F3, POU3F1, PPARG, PPFIBP1, PPIL1, PPM1A, PPM1H, PPP1CB, PPP1R12A, PPP1R16B, PPP1R36, PPP1R3B, PPP1R3D, PPP2CA, PPP2R2A, PPP3CB, PPP5C, PQBP1, PRAG1, PRAMEF12, PRDM1, PRDM16, PREB, PREX1, PRKAB2, PRKACB, PRKACG, PRKCE, PRKD3, PRKX, PRLR, PRMT6, PRND, PRNP, PROK2, PROM1, PROX1, PRR15, PRRC2C, PRSS23, PRUNE2, PSAP, PSMB1, PSMB7, PSMC2, PSMD12, PSME1, PSPH, PSTPIP2, PTCD2, PTCH1, PTCHD1, PTCHD4, PTEN, PTPN1, PTPN12, PTPN3, PTPRH, PTS, PXDC1, PXDN, PYCARD, PYGB, QDPR, QPCT, QRFPR, QSOX2, RAB11FIP2, RAB20, RAB28, RAB30, RAB4A, RAD23B, RAD51AP2, RAD51B, RALA, RALGAPB, RAP1A, RAP1B, RAPGEF2, RAPGEF3, RAPGEF4, RAPH1, RASA1, RASA3, RASEF, RASL10B, RASSF10, RBBP8NL, RBCK1, RBM22, RBM24, RBM41, RBM43, RBMX2, RBPMS, RCAN2, RCBTB2, RCC1L, RCSD1, RELN, RESF1, RETNLB, RFC3, RFC4, RGCC, RGL1, RGMB, RGS10, RGS14, RGS2, RGS9, RHBDD1, RINT1, RIOX2, RIPPLY1, RMDN2, RMP64, RNASEH2B, RNF128, RNF138, RNF170, RNF19B, RNF207, RNF217, RNF43, RNPC3, ROMO1, ROR2, RORA, RPAP1, RPAP3, RPF2, RPL3, RPL31, RPL32, RPL38, RPRD1B, RPS14, RPS27A, RPS29, RPS6KC1, RPTOR, RRAGB, RRP1, RRS1, RSPH9, RTCA, RUSC1, RUSC2, S100A6, S100PBP, SALL4, SAMD4A, SAMD5, SAP18, SARAF, SATB2, SAV1, SCAF8, SCD5, SCG2, SCOC, SDAD1, SDHD, SEC14L1, SELENOS, SEMA3C, SEMA3E, SEMA4D, SEMA4F, SEPHS1, SEPSECS, SERBP1, SERP2, SERPINB1, SERPIND1, SERPINE2, SERPINI1, SERTAD2, SFRP5, SGIP1, SGO1, SGPP1, SGSM2, SH3BP4, SH3KBP1, SHANK2, SHB, SHCBP1L, SHH, SHISA2, SHISA6, SHLD1, SHROOM3, SIGLEC14, SIGLEC9, SIM2, SINHCAF, SIPA1L1, SIRPA, SIX1, SIX4, SKA3, SKAP1, SLC10A1, SLC10A6, SLC12A2, SLC14A1, SLC19A3, SLC1A1, SLC22A3, SLC25A15, SLC25A17, SLC25A21, SLC25A28, SLC25A51, SLC26A5, SLC29A1, SLC2A1, SLC2A12, SLC30A2, SLC30A5, SLC35B3, SLC35C1, SLC35D2, SLC36A4, SLC38A2, SLC39A11, SLC44A3, SLC45A1, SLC45A4, SLC48A1, SLC4A8, SLC52A3, SLC5A9, SLC6A14, SLC6A6, SLC7A11, SLC7A5, SLC7A7, SLC8A3, SLC9A3, SLCO3A1, SLFN12L, SLFN13, SLIT1, SLTM, SLX4IP, SMIM2, SMKR1, SMOC1, SMOC2, SMUG1, SMURF1, SMYD3, SNAI1, SNAP29, SNAPC1, SNCA, SND1, SNTB1, SNTB2, SNX13, SNX16, SNX25, SOBP, SOCS5, SOCS7, SORBS1, SORT1, SOST, SOWAHC, SOX2, SOX4, SOX5, SOX6, SOX9, SP140, SP3, SP8, SPACA4, SPATA13, SPATS2L, SPC24, SPC25, SPHK2, SPIN4, SPINK1, SPNS1, SPON1, SPOP, SPOUT1, SPRED2, SPRING1, SPRY1, SPRY2, SPRY4, SPSB1, SPTBN1, SPTSSA, SRBD1, SRD5A3, SRGAP3, SRI, SRSF1, SRSF2, SRSF5, SRSF7, SS18L2, SSTR5, ST18, ST3GAL1, ST3GAL4, ST3GAL5, ST6GAL2, ST6GALNAC1, ST6GALNAC2, ST8SIA4, ST8SIA6, STARD13, STARD3NL, STAT5B, STAT6, STEAP1, STEAP3, STEAP4, STK26, STK32A, STK32C, STK38, STK38L, STON1-GTF2A1L, STPG1, STT3B, STX10, STX16, STXBP5L, SUB1, SUCLG1, SUCLG2, SUCO, SUGCT, SULF2, SUPT4H1, SV2B, SVIL, SYBU, SYT15, SYT3, SYTL2, SYTL5, TANGO6, TAPBPL, TATDN2, TBC1D20, TBC1D22A, TBC1D30, TBC1D4, TBC1D7, TBCD, TBL1Y, TBPL2, TBX1, TBX2, TBX3, TBX4, TBXAS1, TBXT, TCF23, TCF7, TCF7L2, TCIM, TCN1, TCP11L2, TEKT1, TENT2, TENT5A, TERF1, TES, TESC, TET1, TEX30, TFAM, TFAP2C, TFB1M, TFCP2L1, TFF2, TFIP11, TGFB2, TGFBR2, TGIF1, TGM3, THBS1, THBS2, THOC7, THTPA, TICRR, TIMM9, TIMP3, TKT, TLE3, TLR3, TLR4, TM4SF1, TM4SF4, TMBIM1, TMBIM6, TMCO4, TMEFF1, TMEFF2, TMEM115, TMEM132E, TMEM14A, TMEM150C, TMEM158, TMEM161B, TMEM165, TMEM167A, TMEM170B, TMEM18, TMEM182, TMEM190, TMEM200A, TMEM214, TMEM221, TMEM229B, TMEM238, TMEM51, TMEM63C, TMEM67, TMEM69, TMEM70, TMEM9, TMPO, TMPRSS13, TMSB4X, TMTC3, TMX1, TMX4, TNC, TNFAIP3, TNFAIP8, TNFRSF10C, TNFRSF19, TNFRSF1A, TNFRSF1B, TNFRSF21, TNFSF15, TNFSF4, TNFSF8, TNIP1, TNS3, TOGARAM2, TOLLIP, TOX2, TOX3, TP53I11, TPD52L2, TPGS1, TPM1, TPRG1, TRABD2A, TRAF1, TRAF5, TRAK1, TRAM1L1, TRAM2, TRAPPC9, TRDMT1, TRHR, TRIB1, TRIB2, TRIB3, TRIL, TRIM11, TRIM24, TRIM56, TRIM62, TRIM68, TRIM69, TRIM71, TRIO, TRMT5, TRPM3, TRUB1, TSEN2, TSG101, TSHR, TSN, TSNARE1, TSPAN1, TSPAN31, TSPAN5, TSPAN9, TSPEAR, TTC12, TTC23, TTC8, TTC9, TTC9B, TTLL7, TTLL9, TUBA4A, TUT7, TWIST1, TYW5, UACA, UBE2H, UBE3C, UBL7, UBTD1, UCN3, UGT1A10, UGT1A6, UGT1A8, UGT2A3, UGT2B10, UGT8, ULK4, UNC5A, UNC5CL, UNG, UPK2, URAD, USP12, USP24, USP27X, USP38, USP40, USP43, USP46, USP6NL, UTP18, UTP25, UTP3, UXS1, VAC14, VAMP1, VAMP3, VANGL1, VAPA, VASH2, VDAC1, VEGFA, VEZF1, VIM, VPS54, VRK3, VTA1, VTI1B, VWA2, WARS2, WASF3, WDFY2, WDR11, WDR13, WDR37, WDR4, WDR5B, WDR73, WDR75, WDR76, WDR89, WDR91, WEE1, WNT10A, WNT4, WNT5A, WNT7A, WNT7B, WRNIP1, WWC1, WWC2, WWTR1, XCR1, XIAP, XRCC2, XXYLT1, XYLT1, YAE1, YKT6, YTHDF3, YWHAZ, ZAR1L, ZBP1, ZBTB2, ZBTB20, ZBTB39, ZBTB44, ZC2HC1C, ZC3H15, ZCCHC2, ZDHHC20, ZFAND5, ZFHX3, ZFP36L1, ZFPM1, ZHX2, ZMAT3, ZMIZ1, ZMYND8, ZNF184, ZNF217, ZNF267, ZNF316, ZNF362, ZNF394, ZNF395, ZNF473, ZNF488, ZNF608, ZNF621, ZNF630, ZNF639, ZNF644, ZNF655, ZNF696, ZNF703, ZNF717, ZNF81, ZNG1B, ZNHIT6, ZSCAN2, ZSCAN25, ZSWIM6, ZWINT

Column: 41467_2021_22544_MOESM11_ESM.xlsx-Conserved_YTbound_TCGA_ATACseq-Unnamed_4
Caption: number of gained enhancers as well as those conserved in at least 50 or **8**  Supplementary Data 8
Genes (105): AKAP7, ALDH1A1, ARSJ, ATP9A, ATPSCKMT, AUTS2, AVL9, BMP2K, BZW1, C1GALT1C1, CAPS2, CASP7, CCDC28A, CDH13, CDH26, CDKN3, CHAC2, CLDN16, CMTM7, CTTNBP2, DAAM1, DNAH12, ELMO1, ELP1, EPHA5, FNDC3B, FOXQ1, GADL1, GATA3, GK, GLRA2, GRIN2B, GRK5, HAS2, HAUS5, IBTK, IGFBP3, INPP4B, INSIG1, KRABD4, LCA5, LDLRAD3, LMX1A, LRRC1, LRRIQ3, LRRTM1, MATCAP2, MAX, MCCC2, MIMS2, MRPL22, MSI2, MSX2, MTX2, MYBL1, MYC, NEBL, NEDD4, NPTX2, OSBPL3, PCMTD2, PCSK5, PDCD6IP, PHLDA1, PIK3R1, PPM1H, PPP2R2A, PROM1, QDPR, RAPGEF4, RFC3, SATB2, SCG2, SEMA3C, SEMA3E, SH3BP4, SHH, SLC8A3, SNTB1, SOX4, SPC24, SRSF5, STT3B, STXBP5L, TFB1M, TFIP11, TGFBR2, THOC7, TMEFF2, TMEM67, TNFRSF10C, TRAM1L1, TRIM24, UACA, UXS1, VDAC1, VPS54, WARS2, XCR1, YWHAZ, ZDHHC20, ZNF217, ZNF488, ZNF608, ZNF717
